Gene lists read by software from the paper's tables and supplementary files (Rummagene). Names were converted to human gene symbols, whatever the organism studied; row order is not kept.

Genes (13): MT2A, CPOX, GSTT1, GRIN2B, COMT, APOE, MT1M, TDO2, BDNF, SELENOP, GRIN2A, SLC6A4, WWC1
Column: v1.xml-Table_2-Gene

Genes (11): GSTT1, WWC1, MT2A, GRIN2B, BDNF, APOE, SELENOP, COMT, CPOX, GRIN2A, TDO2
Column: v1.xml-Table_3-Gene_s

Genes (12): TDO2, APOE, CPOX, SLC6A4, GSTT1, MT2A, MT1M, GRIN2B, WWC1, COMT, GRIN2A, BDNF
Column: v1.xml-Table_4-Gene

Genes (8): GRIN2B, CPOX, COMT, TDO2, GSTT1, BDNF, MT1M, APOE
Column: v1.xml-Table_5-Gene

Paper: PMC4176692
